Gene lists read by software from the paper's tables and supplementary files (Rummagene). Names were converted to human gene symbols, whatever the organism studied; row order is not kept.

Genes (5): COL4A2 CTNND2 MAGI2 OTX2 SLC25A21
Column: 40478_2024_1743_MOESM1_ESM.docx-2-Gene_name

Genes (21): BECN1 BMP6 CBX3 CTNNB1 IGFBP2 MAPK1 MCL1 METTL3 MFN2 MTFR2 RUBCN RUNX1 SLC25A25 SMG5 TBK1 UBE2N UPF3B USP15 USP8 WNT10A WNT2
Column: 40478_2024_1743_MOESM1_ESM.docx-3-Target_gene

Genes (79): AMBRA1 ATP13A2 BAG4 BCL2L1 BCL2L13 BECN1 BNIP3 BNIP3L CALCOCO2 CERS1 DNM1L FBXO7 FIS1 FLCN FNIP1 FUNDC1 HDAC6 HSPA1L HTRA2 LRPPRC MAPK1 MAPK14 MCL1 MFF MFN1 MFN2 MIEF1 MIEF2 MITF MUL1 NIPSNAP1 NIPSNAP2 OPA1 OPTN PARK7 PHB1 PHB2 PINK1 PRKN RAB5A RAB5B RAB5C RAB7A RB1CC1 RHEB RNF185 ROCK1 SESN2 SIAH3 SIRT2 SIRT3 SIRT5 SMURF1 SOX2 SPATA18 SQSTM1 SREBF1 SREBF2 STING1 TAX1BP1 TBC1D15 TBC1D17 TBK1 TFE3 TFEB TFEC TGM2 TOMM7 UBE2D2 UBE2D3 UBE2L3 UBE2N ULK1 USP15 USP30 USP35 USP8 VCP ZNF746
Column: 40478_2024_1743_MOESM1_ESM.docx-4-Official_Gene_symbol

Genes (26): ASCL2 ATF2 ATF5 BCLAF1 DLX1 ETS2 GTF2IRD1 HBP1 MAX MBD4 MYC NFE2L2 NKX2-2 NR3C1 NUP107 PARP1 PML POLR2A RBPJ SIN3A SOX1 TAF1 TAF7 TAF9 TEAD2 UBE2K
Column: 40478_2024_1743_MOESM3_ESM.xlsx-Hypomethylated_genes_iregul-Unnamed_5

Genes (238): AAGAB ABCD2 ABHD16A ACCS ACP2 ADM ADM5 ADRA2A AGAP6 APOC1 ARFGEF1 ARHGAP20 ARHGEF25 ARHGEF39 ARIH2 ARRB1 ATG7 ATP1A1 ATP6V0C ATP6V0E2 BMP6 C12orf60 C1GALT1C1 C2orf81 C3 CALN1 CASP6 CCDC134 CCDC88C CCNI CCNI2 CCT5 CD300A CD37 CD74 CD99 CDCA3 CDK5RAP3 CEP68 CFP COA7 COG2 COPB2 CPT1B CRABP1 CUX2 DDX28 DDX3X DDX47 DGKG DOCK8 DOLK DPEP3 EGLN1 EGLN2 EIF4A1 EIF4EBP1 ENO3 ENPP5 ERI2 EXOC7 FAM89B FBXL18 FBXO5 FHOD3 FICD FJX1 FXYD5 GALT GBA1 GLT1D1 GPC5 GPR75 GPRASP1 GPSM3 GRIN3B GTF2H1 GTF2I GTPBP2 HACD3 HAT1 HCFC1 HCLS1 HEATR1 HLA-DRA HMGCS1 HPDL HPS3 HSPA4 HSPA5 HSPA8 HYOU1 HYPK IFITM2 IGFBP2 INPP5D INTS5 IPPK JMJD7-PLA2G4B KCNQ1 KDM6A KIAA0040 KLF11 LIMD2 LMTK2 LPCAT3 LRP8 LRRC25 LRRC59 LST1 LTB4R2 LY86 LZTS1 MAMDC4 MAN2C1 MANF MASP2 MAT2A MCM3AP MED26 METAP1D METTL3 MGAT5 MMGT1 MPHOSPH9 MSH6 MTUS1 MYCBP2 MYOZ1 N4BP3 NCF4 NCR3LG1 NGRN NME7 NPIPA5 NSF NT5C2 NUDT6 OGFOD2 OPLAH ORAI1 OXCT1 PAIP2 PAN2 PARG PDCD6 PDIA6 PDXP PGBD4 PGK1 PHOSPHO1 PLCB2 PLD4 PPM1H PPTC7 PRMT5 PRR22 PRSS53 RAB3D RAD54B RASA1 RECQL REEP1 REL RELL2 RGS10 RHOF RNF123 RNF19B RPL17 RRM1 RTEL1 RUBCN RUNX1 SAE1 SEMA4C SEPHS2 SHPRH SIGLEC10 SLC25A19 SLC25A25 SLC30A9 SLC32A1 SLC35A1 SLC36A1 SLC39A14 SLC7A2 SMC4 SNCA SPINT2 SRSF9 STAG1 STK24 STRADA SUCLA2 SYK SYT11 TANGO6 TBCCD1 THBD TIMELESS TMC8 TMED1 TMEM163 TMEM178B TOMM40L TP53BP1 TRAPPC10 TSPAN2 TSTD2 TUBA1B TUBGCP5 TXNDC5 UBE4A UQCRC2 USP22 USP34 USP47 VAV1 VPS50 VPS52 WDR4 WDR44 WNT2 XKR4 XYLB ZFAT ZNF124 ZNF25 ZNF277 ZNF460 ZNF530 ZNF594 ZNF611 ZNF786 ZNF821 ZNF852 ZRANB1
Column: 40478_2024_1743_MOESM6_ESM.xlsx-table_combined_lcl_brain_DEG_bo-gene_name; 40478_2024_1743_MOESM6_ESM.xlsx-table_combined_lcl_brain_DEG_bo-symbol

Genes (246): ACAA1 ACBD7 ACTB ACTG1 ADD1 ADD2 AGK AGRN AIFM1 ALDOC AP1B1 AP1G1 AP2B1 AP2M1 APEX1 API5 APMAP APOO AQP1 ARF6 ARPC2 ARPC3 ATAD1 ATP5ME ATP5MG ATP5PD ATP5PF ATP5PO ATP6V1D ATP6V1F BASP1 BAZ1B BDH1 BRSK2 C6orf58 CADM2 CADM3 CALM1 CAP2 CBLN1 CBLN3 CBR1 CBX1 CCT6A CD47 CD59 CD9 CDC37 CDC42EP4 CDIPT CELF2 CIRBP CKAP5 CNDP2 CNTN1 COQ3 COX17 COX5A COX5B COX6C CPLX1 CPSF2 CREG1 CRIP2 CRYAB CRYL1 DCTN3 DCTN4 DCTN6 DDAH2 DDX17 DDX23 DECR1 DEK DNM1L DPP6 DUS3L ECH1 EEF1A1 ETFB EWSR1 FAHD1 FAT2 FHL1 FKBP2 FLOT1 FLOT2 GAS7 GFAP GNA11 GPD2 GPM6B GRIK2 GSTM2 GSTM3 GSTO1 GSTP1 H1-0 H1-10 H2AC25 H2AZ2 HAGH HDAC2 HDGF HDHD2 HFM1 HINT1 HK1 HMGB1 HNRNPC HNRNPD HNRNPK HNRNPL HNRNPU HSPB1 ICE1 IDH3B IDH3G IGSF8 ILF2 ILF3 ITPR2 KDSR KHSRP KPNB1 LAMP1 LMAN1 LMNA LMNB1 LMNB2 LRP1 LSAMP MAP4 MATR3 MBP MECP2 MGST3 MOG MPC2 MPP2 MRS2 MT-ATP6 MT-CO2 MT-CYB MT1X MT3 MTCL3 MYO5A NDRG2 NEFH NEFM NEGR1 NENF NFS1 NME2 NOLC1 NPLOC4 NPTN NUCKS1 NUDC P4HB PABPC1 PALM PBDC1 PCBP1 PCNP PCP2 PCP4 PDE4D PDIA4 PGAM1 PGAM2 PHB2 PHGDH PPIB PRDX3 PRDX5 PRPS1 PSD3 PSIP1 PTMS PURA PURB PYGB RAB1B RAB7A RAC1 RAP1B RBMX RCN1 RGN RGS7 RHOG RPL14 RTN1 S100B SACM1L SCN2A SCP2 SCRN1 SEPTIN3 SEPTIN5 SEPTIN6 SEPTIN9 SERPINA1 SF3B3 SFPQ SIRPA SLC12A7 SLC44A2 SMC1A SNRPD1 SNX12 SPAG1 SRSF1 SRSF2 SRSF3 STIP1 STMN1 STOM STX1B STX7 SYN1 SYNE1 SYT1 TFAM TFG TGM2 TIAM1 TKT TMOD2 TOP1 TPPP3 TRA2A TTYH1 TUFM UBE2K UBE2M UQCRB UQCRC1 UQCRC2 UQCRQ VDAC2 VDAC3 VPS35 XRCC5
Column: 40478_2024_1743_MOESM8_ESM.xlsx-volcano-Protein_name

Paper: PMC11027339
